Paper: PMC9499649
Source: Rummagene, which extracts columns of genes from supplementary tables. Genes are given as human symbols even where the study used another organism, and not in the table's order.

Column: ijms-23-10353.nxml--Unnamed_0
Caption: APC, BRAF, FBXW7, FLT3, KIT, KRAS, PTPN11, SMAD4, STK11, and TP53 (Figure 4B,C and **Table 3**)  Gene mutations retained in rectal carcinoma after nCRTAPCBRAFFBXW7KRASSMAD4TP53
Genes (25): FBXW7 KIT GNAQ RB1 TP53 FLT3 ATM MET EGFR STK11 BRAF FGFR1 SMAD4 CDKN2A RET KRAS CTNNB1 KDR PIK3CA GNA11 ALK ERBB4 PTPN11 APC PTEN

Column: ijms-23-10353.nxml--Genes
Caption: APC, BRAF, FBXW7, FLT3, KIT, KRAS, PTPN11, SMAD4, STK11, and TP53 (Figure 4B,C and **Table 3**)  Gene mutations retained in rectal carcinoma after nCRTAPCBRAFFBXW7KRASSMAD4TP53
Genes (6): FBXW7 APC BRAF KRAS SMAD4 TP53
